Source: Rummagene, which extracts columns of genes from supplementary tables. Genes are given as human symbols even where the study used another organism, and not in the table's order.

Genes (11): PCNA CDC37L1 RGS20 PDIA2 TAF7L ZIC2 AAGAB DUSP6 C17orf75 EID3 TBC1D13
Column: CAS-113-411-s001.docx-1-Unnamed_0
Caption: 42 GSE77314, 43 were downloaded from the Gene Expression Omnibus (GEO, https://www.ncbi.nlm.nih.gov/geo/) database (Table **S1**)  Tab S1‐S2  Click here for additional data file

Paper: PMC8819288
